Paper: PMC9746818
Gene lists read by software from the paper's tables and supplementary files (Rummagene). Names were converted to human gene symbols, whatever the organism studied; row order is not kept.

Column: jciinsight-7-152886-s077.pdf-1-Gene_ID; jciinsight-7-152886-s077.pdf-1-Gene_ID_1
Caption: Supplemental data
Genes (5): CXCL10, IFNAR1, IFNAR2, IFNGR1, IFNGR2

Column: jciinsight-7-152886-s077.pdf-7-ENSG00000168329; jciinsight-7-152886-s077.pdf-7-CX3CR1
Caption: Supplemental data
Genes (37): ACSL5, ANXA6, CARD8, CCR2, CD200R1, CSF1R, CYBC1, DPYSL2, DYNLL1, F13A1, FCER1A, FGL2, GAPT, HDHD2, HSD17B4, IGSF6, LARS1, LPXN, MS4A6A, NAIP, NCF1, OAS1, PAQR8, RIPOR2, RNASE6, RPS6KA1, RTN1, SAMD9L, SAMHD1, SCIMP, SELPLG, SKAP2, SLC71A2, SMIM14, TLR10, UCP2, VPS41

Column: jciinsight-7-152886-s077.pdf-8-ENSG00000135218; jciinsight-7-152886-s077.pdf-8-CD36
Caption: Supplemental data
Genes (42): ACADM, ACSS1, ADA2, ANKRD44, ANXA4, APEH, ATG4C, ATP6V1C1, CLEC10A, COG4, COMMD10, COPB2, CYBB, DCAF7, DGLUCY, ECHDC1, ESYT1, FYB1, GASK1B, GSAP, HVCN1, IRF2, LILRB1, MARCHF1, MYCL, MYOF, NBR1, OAS2, PHKB, PRDX3, PSMB9, RAB10, RASSF4, RCSD1, RNF13, RPE, SLC1A5, ST6GAL1, STAT2, TIMMDC1, VCL, VPS45

Column: jciinsight-7-152886-s077.pdf-9-ENSG00000132182; jciinsight-7-152886-s077.pdf-9-NUP210
Caption: Supplemental data
Genes (41): AARS1, ACTL6A, AFF3, BRI3BP, CPPED1, DBNL, DDX60L, DPYD, FIG4, FLI1, HERC4, IDH1, INTS3, IPCEF1, JAML, KIAA0930, LARP4B, LILRA1, MCM3, MTAP, MYCBP, NLRC4, NREP, P2RY14, PKIB, RGS18, SIRPB2, SLC25A40, SLC35A1, SLC35A5, STMN1, STT3A, TBCK, TBXAS1, TIPE2, TMEM165, TMEM35B, TRIM34, TRIM44, WDR77, XAF1

Column: jciinsight-7-152886-s077.pdf-10-ENSG00000141510; jciinsight-7-152886-s077.pdf-10-TP53
Caption: Supplemental data
Genes (40): AK2, CBR1, CD101, CIAO2A, COLGALT1, COPZ1, COX15, DDX60, FAM111A, FGD2, GIMAP4, GLG1, HCK, HCLS1, HDAC9, INPP4A, MCCC2, MKKS, MNDA, MX2, NAGK, NFE2L3, NHSL2, OSTM1, PARP1, PCNA, PRMT2, PUDP, RBL2, RHBDD1, SIRAL1, SLAMF7, SMC1A, SMCO4, STAT6, STX7, TM7SF3, TMBIM4, TMEM131L, TRPV2

Column: jciinsight-7-152886-s077.pdf-11-ENSG00000187554; jciinsight-7-152886-s077.pdf-11-TLR5
Caption: Supplemental data
Genes (41): ADCY7, ATM, BBS2, BTK, CAPN1, CCDC91, CEPT1, CNDP2, DAB2, DNAJA3, DOCK8, ELP3, ELP4, FBH1, GART, GATM, HEATR5B, IL6R, MAPK1, NCSTN, PARP4, PIP4K2A, PLCG2, PLXNC1, PREPL, RGS14, RIGI, ROCK2, RPA1, SDHC, SIPA1, SLC38A10, SLC46A3, SNX14, SNX17, STAMBP, STK38, TMEM154, TRAPPC11, TRIM14, VPS35L

Column: jciinsight-7-152886-s077.pdf-12-ENSG00000111667
Caption: Supplemental data
Genes (42): ABCF2, ADK, ANAPC7, ARHGEF6, ARPC5, ATP10D, ATP2B4, ATRX, C1orf162, CDK2AP2, CTSO, DECR1, DHTKD1, DNAJC11, DNAJC13, DPAGT1, EEA1, EIF2B3, FKBP3, HIBADH, HIP1, ICE2, JAK2, LDAH, LOC102724023, MLEC, MOSPD2, MRPS6, MS4A4A, NAGA, NCAPD2, PDHA1, PDSS2, RAB5B, RAD50, REEP3, SKIC8, SLA, SLC16A7, SLC37A2, SNAP23, TMEM71

Column: jciinsight-7-152886-s077.pdf-12-USP5
Caption: Supplemental data
Genes (41): ABCF2, ADK, ANAPC7, ARHGEF6, ARPC5, ATP10D, ATP2B4, ATRX, C1orf162, CDK2AP2, CTSO, DECR1, DHTKD1, DNAJC11, DNAJC13, DPAGT1, EEA1, EIF2B3, FKBP3, HIBADH, HIP1, ICE2, JAK2, LDAH, MLEC, MOSPD2, MRPS6, MS4A4A, NAGA, NCAPD2, PDHA1, PDSS2, RAB5B, RAD50, REEP3, SKIC8, SLA, SLC16A7, SLC37A2, SNAP23, TMEM71

Column: jciinsight-7-152886-s077.pdf-13-ENSG00000149573; jciinsight-7-152886-s077.pdf-13-MPZL2
Caption: Supplemental data
Genes (41): ACAT1, AHCYL2, ALG8, ANKFY1, ARMC10, BTN3A2, CASP1, COA3, COG6, FOCAD, GMCL1, GSDMD, HIKESHI, HSDL2, IFI16, IL27RA, KIAA0319L, MAVS, MEF2C, MMS19, MYO1E, NFATC2, OSTF1, PARP10, PIGF, PSMA5, RFX5, RIOX2, RUFY1, SETDB2, SLC25A20, SLC26A2, SND1, SUPT20H, TANGO2, TBC1D9, TMT1A, TRAF3IP3, TRIM5, WASHC3, ZNF559

Column: jciinsight-7-152886-s077.pdf-14-ENSG00000132405; jciinsight-7-152886-s077.pdf-14-TBC1D14
Caption: Supplemental data
Genes (42): AHCYL1, AP1AR, ARL15, C11orf21, CHMP4A, COQ9, DAPK1, EDEM3, GK, GLIPR1, ICAM2, IFI35, IKBKB, ING4, INTS9, IPO9, IVD, KCTD12, KRCC1, LAMP3, MAGED2, MFSD1, MPV17, MRS2, NUP160, PPARGC1B, PRCP, PRKCD, RAC2, RCAN1, RFT1, SCFD2, SF3B3, STAU2, TMX3, TPK1, TRMT1L, TTLL12, UBA1, UEVLD, VPS36, ZNF638

Column: jciinsight-7-152886-s077.pdf-15-ENSG00000198876; jciinsight-7-152886-s077.pdf-15-DCAF12
Caption: Supplemental data
Genes (39): ALAD, CLNS1A, COXFA4L3, CPED1, CPNE1, CREM, CXCL16, ETNK1, EXOC2, FAABTP, FCHSD2, G0S2, GANC, GNA13, GYS1, HBEGF, HERC2, HIF1A, IARS1, IDE, IQGAP1, JAK3, NADK, NINJ1, PDE4D, PDIA4, POU2F2, RGS1, SCD, SGK1, SMC2, SMOX, TRIM27, TTC27, UMAD1, VEGFA, WDR11, ZBTB43, ZNF512

Column: jciinsight-7-152886-s077.pdf-16-ENSG00000169508; jciinsight-7-152886-s077.pdf-16-GPR183
Caption: Supplemental data
Genes (37): ARL4A, ATF3, BTG3, CASP9, CCL3, CD83, CDR2, CTNNB1, DHRS3, DUSP10, ETF1, FOSL2, FTH1, FURIN, ICOSLG, JARID2, KBTBD8, MAFF, MXD1, NAMPT, NFIL3, NR4A1, NR4A2, NRIP1, OSM, PFKFB3, PLAUR, PRDM1, RAB8B, RAPH1, RIPK2, RNF145, SAMSN1, SLC2A3, STX11, SYAP1, TSPYL2

Column: jciinsight-7-152886-s077.pdf-17-ENSG00000221869
Caption: Supplemental data
Genes (40): ATF4, BAK1, BHLHE40, BID, CDKN1A, CHST2, CXCR4, CYTIP, DUSP1, EIF1B, ETV3, FOXO3, GPX3, HOXA5, IL1B, JUN, LOC102723996, MAP4K3, NFAT5, NFKBIA, NLRP3, NR1D2, NR1H2, PCGF5, PIK3R5, PIM3, PMAIP1, PPP1R15A, PSMD12, RAB20, RGCC, RIT1, RNF11, SAMD8, SNX9, TAMALIN, TNFSF9, TOM1, TRIB1, WTAP

Column: jciinsight-7-152886-s077.pdf-17-CEBPD
Caption: Supplemental data
Genes (40): ATF4, BAK1, BHLHE40, BID, CDKN1A, CHST2, CXCR4, CYTIP, DUSP1, EIF1B, ETV3, FOXO3, GPX3, H2AC19, HOXA5, IL1B, JUN, MAP4K3, NFAT5, NFKBIA, NLRP3, NR1D2, NR1H2, PCGF5, PIK3R5, PIM3, PMAIP1, PPP1R15A, PSMD12, RAB20, RGCC, RIT1, RNF11, SAMD8, SNX9, TAMALIN, TNFSF9, TOM1, TRIB1, WTAP

Column: jciinsight-7-152886-s077.pdf-18-ENSG00000196843; jciinsight-7-152886-s077.pdf-18-ARID5A
Caption: Supplemental data
Genes (39): ARMC8, ARPC5L, B4GALT1, BCL2A1, CARD19, CHD2, CHKA, CLEC2B, CLK1, CPEB4, DDIT4, DUSP2, DUSP5, EIF1, EPC1, FOS, HSF2, ICAM1, ID3, JDP2, JMJD6, MAPK6, MARCKSL1, NFKBIZ, PI4K2A, PPIF, PRNP, RBM38, RNF103, RUNX3, SBDS, SKIL, SMIM3, STAM, TSPOAP1, USP36, USPL1, ZFP36, ZFP91

Column: jciinsight-7-152886-s077.pdf-19-ENSG00000122862; jciinsight-7-152886-s077.pdf-19-SRGN
Caption: Supplemental data
Genes (39): AGO2, BZW1, CEBPB, CHMP4B, CHST7, CKB, CSNK1E, DCP1A, DCTN4, ELF1, FYTTD1, GTPBP4, IER3, IRF2BP2, JUND, KCMF1, LAPTM4A, LRRC8C, MCL1, MTCH1, NMD3, OSGIN2, PIGA, PIK3R1, PPM1A, RGS2, SAR1A, SYNJ2, TENT4B, TIMP1, TLE3, TNFAIP3, TSC22D2, UBC, UPP1, USP12, VAPA, WDR45B, YTHDF3

Column: jciinsight-7-152886-s077.pdf-20-ENSG00000164211; jciinsight-7-152886-s077.pdf-20-STARD4
Caption: Supplemental data
Genes (40): BCL7B, CNEP1R1, COQ10B, CSNK1D, CYLD, ELF4, EZR, FARP2, FBXL3, FHIP2A, GAB2, H2AZ2, HAPSTR1, HBP1, HSPA5, IST1, JMJD1C, KBTBD2, KMT2E, LAPTM5, LMNA, METRNL, MT2A, NFKBIE, PARP6, PER2, PHF1, PTP4A2, PTPN1, RAB1A, RBM39, RIOK3, RREB1, TBK1, THAP4, TOB1, TXNDC11, USP15, YPEL5, ZNF267

Column: jciinsight-7-152886-s077.pdf-21-ENSG00000164674; jciinsight-7-152886-s077.pdf-21-SYTL3
Caption: Supplemental data
Genes (40): ABHD13, AKIRIN1, ARID3B, CCNH, CD109, CD63, CEP170, CHMP2B, CHST11, CSGALNACT2, FEM1C, GPRIN3, HSPA13, KDM5B, MAFG, MAP1LC3B, NECTIN2, NFE2L2, NUP54, OSER1, PER1, PTBP2, PTP4A1, RABGEF1, RALA, RANGAP1, RLF, RNF138, RNF168, RSRC2, SFT2D3, SLC25A36, SNIP1, SP3, SQSTM1, TGIF1, TOMM34, USP30, YTHDF1, ZNF317

Column: jciinsight-7-152886-s077.pdf-22-ENSG00000197619; jciinsight-7-152886-s077.pdf-22-ZNF615
Caption: Supplemental data
Genes (40): ARF1, ATG2A, ATP1B1, ATP6V0B, BACH1, BCL3, CCNL1, CD86, CEBPZ, CENPC, CMTM6, CRY2, CXXC5, DEDD2, EAF1, EP300, GET4, GPR84, GTF2B, HERPUD1, IFNGR2, KDM3A, KLF3, KLHL24, MAD2L1BP, PNPLA8, PRXL2C, RAPGEF1, RASSF5, RILPL2, RWDD1, SDE2, SFPQ, SREK1, STRAP, UBE2D3, UBE2F, WDR47, ZBTB10, ZRANB1

Column: jciinsight-7-152886-s077.pdf-23-ENSG00000163874; jciinsight-7-152886-s077.pdf-23-ZC3H12A
Caption: Supplemental data
Genes (41): ADIPOR1, ADNP2, BRD1, CASP7, CDCA4, COPS2, CRTC2, DNAJB4, DNAJC3, FBXW7, GABPB1, GATAD2A, H3-3B, HMGA1, HSPA14, IKZF5, IQCJ-SCHIP1, MAD2L2, MKRN1, PLK3, PTGER4, RBBP6, RBM7, REL, RNF114, SEC24A, SGTA, SLC71A1, SPAG1, SPAG9, TMEM170A, TMEM70, TP53BP2, TP53INP2, UBAP1, UBE2Q2, USP3, ZFAND2A, ZFAND6, ZNF326, ZNFX1

Column: jciinsight-7-152886-s077.pdf-24-ENSG00000091527; jciinsight-7-152886-s077.pdf-24-CDV3
Caption: Supplemental data
Genes (40): ALG2, ATF7IP2, ATG14, ATG4D, ATP1B3, C8orf76, CCDC12, CHD1, CYRIA, EMC3, FAM107B, FEM1B, GADD45B, GTF2F1, IDI1, IFNGR1, KRR1, LCOR, MB21D2, PDZD8, PHACTR1, PIK3CA, PLEKHM2, RLIM, RPS16, RSL24D1, SDC4, SETD2, SMIM13, SNRK, SPNS1, SYN1, TBC1D15, TPD52L2, TRAF3IP2, UBQLN1, WHAMM, WIPI1, ZMYM2, ZNF136

Column: jciinsight-7-152886-s077.pdf-25-ENSG00000164169; jciinsight-7-152886-s077.pdf-25-PRMT9
Caption: Supplemental data
Genes (41): ACTN1, ARL8B, ATP6V1F, BCAS2, CA2, CNIH4, DDX24, DENND5A, DNAJC25, DNTTIP2, EIF4E, FBXO7, GALNT3, GAPDH, GMEB2, GPR132, GYPC, IGFBP4, MRPL55, NECAP1, PIP4P1, PLEKHO2, POLB, PPP1R15B, PPP1R2, PPP4R2, PRKRA, RAB34, SELENOK, SF1, SMN1, SOX4, SPTY2D1, SUPT5H, TMCC3, TUBB4B, UBXN2A, USP39, WBP11, ZC3H15, ZMIZ1

Column: jciinsight-7-152886-s077.pdf-26-ENSG00000055208; jciinsight-7-152886-s077.pdf-26-TAB2
Caption: Supplemental data
Genes (40): AMZ2, ARL6IP1, ASAH1, BLTP3B, BNIP3L, CDC42, DNAJC2, KIF1B, KLF4, KPNA2, LRRC8A, MAPK1IP1L, MED13L, MOB4, MRPL22, MTMR6, NXT1, OTULIN, PAFAH1B2, PDIA3, PEX13, PITHD1, PLEK, PPP2CA, RANBP2, RASGEF1B, RBM47, RELT, RHEB, RHOF, RNPS1, SAP30BP, STK17B, TLK2, TNFSF8, TRAPPC10, TRIM13, TXNRD1, UBE2J1, ZNF281

Column: jciinsight-7-152886-s077.pdf-27-ENSG00000111252
Caption: Supplemental data
Genes (41): ARF6, ARSI, BCL2L13, CDC27, CIRSR, EOLA2, FBXO11, GOLT1B, HGS, HSPA9, ILF3, MIER1, MLF2, NDUFAF5, PABPC1, PIK3CG, PLIN2, PPARD, PPTC7, RAF1, RAP2B, RB1CC1, RNF144B, SCAND1, SENP5, SERTAD1, SESN1, SPAST, SPEN, TCTN3, TFDP2, TMEM127, TMEM167B, TMEM87A, TNFRSF1A, TWF1, USP38, USP42, WIPI2, ZFAND5, ZNF394

Column: jciinsight-7-152886-s077.pdf-27-SH2B3
Caption: Supplemental data
Genes (42): ARF6, ARSI, BCL2L13, CDC27, CIRSR, EOLA2, FBXO11, GOLT1B, HGS, HSPA9, ILF3, MIER1, MLF2, NDUFAF5, PABPC1, PALM2AKAP2, PIK3CG, PLIN2, PPARD, PPTC7, RAF1, RAP2B, RB1CC1, RNF144B, SCAND1, SENP5, SERTAD1, SESN1, SPAST, SPEN, TCTN3, TFDP2, TMEM127, TMEM167B, TMEM87A, TNFRSF1A, TWF1, USP38, USP42, WIPI2, ZFAND5, ZNF394

Column: jciinsight-7-152886-s077.pdf-28-ENSG00000114125; jciinsight-7-152886-s077.pdf-28-RNF7
Caption: Supplemental data
Genes (40): AFF4, AHR, BEX2, CCDC59, CLDND1, COPS8, CPEB2, DNAJB6, EMP3, FASTKD5, FNIP1, GGA1, GUK1, HDGFL3, HDIP1, ID2, KLF6, MATR3, MORF4L2, NAA16, PAIP2, PPM1B, PTGES, PTX3, PURB, RAB5A, RNF10, RTF1, SERINC1, SIAH1, SLC25A3, SLC25A33, SSX2IP, SYF2, TACC1, TLE4, TMF1, YTHDC1, ZNF791, ZNF800

Column: jciinsight-7-152886-s077.pdf-29-ENSG00000159216
Caption: Supplemental data
Genes (39): ADORA2A, AKAP13, AP3S1, BORCS5, BRAP, C18orf21, CCNK, CDK16, CDK9, CMC2, CSDE1, DYNLT1, ERI1, GGNBP2, GRK2, HIC1, HMCES, IER5, JOSD1, MAFB, MAPRE1, NUP98, POLR1F, PTS, SAR1B, SCML1, SH3GL1, SLC30A1, SPATA13, STAU1, SUCO, SUMO1, THAP12, UBE2B, UBE2R2, WDR20, WDR43, ZBTB21, ZNF644

Column: jciinsight-7-152886-s077.pdf-29-RUNX1
Caption: Supplemental data
Genes (40): ADORA2A, AKAP13, AP3S1, BORCS5, BRAP, C18orf21, CCNK, CDK16, CDK9, CMC2, CSDE1, DYNLT1, ERI1, GGNBP2, GRK2, HIC1, HMCES, IER5, JOSD1, MAFB, MAPRE1, NUP98, POLR1F, PTGDR, PTS, SAR1B, SCML1, SH3GL1, SLC30A1, SPATA13, STAU1, SUCO, SUMO1, THAP12, UBE2B, UBE2R2, WDR20, WDR43, ZBTB21, ZNF644

Column: jciinsight-7-152886-s077.pdf-30-ENSG00000214176; jciinsight-7-152886-s077.pdf-30-PLEKHM1P1
Caption: Supplemental data
Genes (40): ARFGEF2, ATP2A2, BNIP2, CCNY, CCRL2, CD55, DDX6, DHX15, DYRK1A, E2F3, EMC7, FAU, GPR35, IP6K2, KANSL2, KDM6B, KIF13A, KPNA3, LUZP1, NDUFV2, NECTIN4, PFDN2, PPP1R14B, RAB11FIP2, RCOR1, RELA, RNF139, RPRD2, SCAF8, SLC17A5, SPOPL, SPRED2, TAF13, TES, TOPORS, URGCP, VTI1A, ZBTB7A, ZNF410, ZNF586

Column: jciinsight-7-152886-s077.pdf-31-ENSG00000026508; jciinsight-7-152886-s077.pdf-31-CD44
Caption: Supplemental data
Genes (39): ACBD3, ADM, ANKRD11, AREL1, BMF, BUD23, CASP8, CDC40, CDK2AP1, CGRRF1, CHRAC1, CNOT8, COPS3, DNAJB11, DOT1L, ELOA, ELOC, FAM53C, IL6ST, ITPRID2, MACO1, MIER3, NR3C1, NUBP1, PJA2, RPL35A, RPL5, SLU7, SMPD4, SNRPB, SUPV3L1, TIPARP, TMED2, TNFRSF12A, VDAC2, VGLL4, WDR26, YBX1, ZNF746

Column: jciinsight-7-152886-s077.pdf-32-ENSG00000134333; jciinsight-7-152886-s077.pdf-32-LDHA
Caption: Supplemental data
Genes (9): BNIP1, DERL1, HOXA1, KLHL20, RAB9A, RBM33, SRXN1, TRABD, ZNF639

Column: jciinsight-7-152886-s077.pdf-33-ENSG00000236324; jciinsight-7-152886-s077.pdf-33-AL035634_1
Caption: Supplemental data
Genes (30): ARHGAP1, CAPS2, CHPF2, CWC25, CYYR1, DALRD3, DOCK8, EFCAB14, ELAVL1, FAM219A, FAN1, GDPGP1, GRIK2, IKBKB, INKA1, KIAA0930, ME3, MTAP, NR3C1, PTPRC, RAB3IP, SENP5, SEPTIN9, SLC66A2, SMS, SPHK1, TRAPPC14, XPNPEP2, ZNF121, ZNF37A

Column: jciinsight-7-152886-s077.pdf-34-ENSG00000272219
Caption: Supplemental data
Genes (27): ACTR2, AGL, ALDH6A1, ARMCX5, ATN1, CDK5RAP1, CMTR1, CREB3L2, CTDNEP1, DCAF7, DYRK1B, EVI5L, EXD1, FADS1, FARSB, GOLGA6L22, HDAC2, KDM5C, LRRC42, MINDY2, PHC3, PIDD1, PLEKHF1, PXN, SPIN3, TBC1D14, TERB1

Column: jciinsight-7-152886-s077.pdf-34-AC005072_1
Caption: Supplemental data
Genes (28): ACTR2, AGL, ALDH6A1, ARMCX5, ATN1, CDK5RAP1, CMTR1, CREB3L2, CTDNEP1, DCAF7, DYRK1B, EVI5L, EXD1, FADS1, FARSB, GOLGA6L22, HDAC2, KDM5C, LRRC42, MINDY2, NPIPB3, PHC3, PIDD1, PLEKHF1, PXN, SPIN3, TBC1D14, TERB1

Column: jciinsight-7-152886-s077.pdf-35-ENSG00000130175; jciinsight-7-152886-s077.pdf-35-PRKCSH
Caption: Supplemental data
Genes (26): AP1B1, ARL5B, C2orf92, CCDC12, DPYSL3, ELK1, FAM117A, FBLIM1, GNPDA1, INPPL1, MARF1, MEGF9, MYH7B, NEB, NFKBID, NME2, NR1H3, PEX16, PIP5K1C, POLN, SLC12A9, SLC25A21, TBC1D24, TBC1D31, TGFBR2, ZNF213

Column: jciinsight-7-152886-s077.pdf-37-ENSG00000146409; jciinsight-7-152886-s077.pdf-37-SLC18B1
Caption: Supplemental data
Genes (28): C17orf113, DPF2, GALNT6, GPR171, GPSM3, INAFM2, KHSRP, MAN1A1, MAPK14, MIB1, OR2T12, OSGIN2, P2RX4, PPP1R14B, PSMD3, RNH1, SAE1, SEC14L4, SHC1, SLC35E2B, TAF2, TCEAL8, TEF, THAP11, TRIM34, WAS, ZNF551, ZNF768

Column: jciinsight-7-152886-s077.pdf-38-ENSG00000100209
Caption: Supplemental data
Genes (26): AMZ1, ASAP2, CDK16, CYP3A5, DCUN1D5, DIPK1A, GCA, HSP90AA1, KIAA1549, LAYN, MYH9, NXF1, PDE6A, PDZD7, PINX1, QRICH1, RASEF, RAVER1, RBL2, RBM15B, SQSTM1, UBE2Q1, UBLCP1, UMAD1, ZNF777, ZNF787

Column: jciinsight-7-152886-s077.pdf-38-HSCB
Caption: Supplemental data
Genes (27): AMZ1, ASAP2, CDK16, CYP3A5, DCUN1D5, DIPK1A, GCA, HSP90AA1, KIAA1549, LAYN, MYH9, NANOGP8, NXF1, PDE6A, PDZD7, PINX1, QRICH1, RASEF, RAVER1, RBL2, RBM15B, SQSTM1, UBE2Q1, UBLCP1, UMAD1, ZNF777, ZNF787

Column: jciinsight-7-152886-s077.pdf-39-ENSG00000135473; jciinsight-7-152886-s077.pdf-39-PAN2
Caption: Supplemental data
Genes (31): ALDH1A2, ATP2A3, CTNNBIP1, CYB561D2, DDAH2, EML3, GATC, GREB1, HAUS3, HYKK, INPP5D, KLHDC3, NMD3, OR10G4, OR7D4, PAPOLA, PFKP, POLR2J, PWP1, RENBP, RPS6KA3, SIN3A, SLC14A2, SLC4A7, SPIN1, STRADB, TANK, TIRAP, TLE5, TMEM167B, UBE2I

Column: jciinsight-7-152886-s077.pdf-40-ENSG00000228918; jciinsight-7-152886-s077.pdf-40-LINC01344
Caption: Supplemental data
Genes (29): AHR, ANKLE2, ARFGAP1, ARHGAP23, ATRX, BCORL1, C2CD5, CCNA1, CPNE9, EFNA4, FCRL6, GTF2H4, KCNAB2, KIAA1143, LARGE1, MARCHF9, NCBP3, PREPL, RMDN2, RUFY2, SLC24A4, SLCO3A1, SPTB, SUPT5H, TBC1D3L, TRIM8, TTC8, VMAC, ZNF439

Column: jciinsight-7-152886-s077.pdf-41-ENSG00000177853
Caption: Supplemental data
Genes (28): ADAM32, AGO3, ALKBH5, CMTR2, EPG5, FBXL12, GLYCTK, LONRF1, LRRC25, MBOAT4, MRRF, N4BP3, NBR1, NENF, NFKBIA, PLA2G12A, PLPBP, PSMD1, RAP1A, RNASEH2C, RPRD2, RSF1, SDHAF3, SLC35B2, SPIN4, TUBA1C, VPS36, ZNF598

Column: jciinsight-7-152886-s077.pdf-41-ZNF518A
Caption: Supplemental data
Genes (29): ADAM32, AGO3, ALKBH5, CMTR2, EPG5, FBXL12, GLYCTK, LONRF1, LRRC25, MBOAT4, MRRF, N4BP3, NBR1, NENF, NFKBIA, PLA2G12A, PLPBP, PSMD1, PTGDR, RAP1A, RNASEH2C, RPRD2, RSF1, SDHAF3, SLC35B2, SPIN4, TUBA1C, VPS36, ZNF598

Column: jciinsight-7-152886-s077.pdf-42-ENSG00000131236; jciinsight-7-152886-s077.pdf-42-CAP1
Caption: Supplemental data
Genes (34): ANAPC1, BET1L, BTG3, CARMIL1, CKS1B, CORO7-PAM16, DOP1B, EDN1, EIF4EBP2, ETV5, GYG1, HAP1, ICAM5, LRRK2, MEF2C, NAGA, PI4KA, RPS6KA4, SEC16A, SF3B2, SIK2, SKIC2, SMPD4, SNX29, SSPN, TASOR2, THG1L, TMCO1, TP53RK, VAT1, VHL, YTHDC1, ZNF652, ZSCAN26

Column: jciinsight-7-152886-s077.pdf-43-ENSG00000175215; jciinsight-7-152886-s077.pdf-43-CTDSP2
Caption: Supplemental data
Genes (32): ADCK1, ADORA1, ATXN7L3, CCDC186, CCL18, CD37, CD63, CES2, ERI3, F8, FOCAD, GOLGA8Q, HSP90AB1, LRRC23, MAP3K3, MAP3K4, MRTO4, PSMC1, PTGES3L, PXMP4, RANBP17, RGS1, RHBDF2, RPAIN, RPS10-NUDT3, S100A6, SYNE4, UTP25, WASF3, ZC3H3, ZNF136, ZNF626

Column: jciinsight-7-152886-s077.pdf-44-ENSG00000157106
Caption: Supplemental data
Genes (32): CACTIN, CD2, CLCN1, CSTF1, DAZAP1, FLYWCH2, G6PD, GABRG2, GPR84, IPO8, ITGA10, KCNMA1, KDM6A, LMNTD2, LUC7L, LYRM9, MRPL46, MRPS9, PHC1, PKP4, PPP1R3G, PRX, PTMA, RHEB, S100A10, SULT2A1, TRA2B, UBTD1, VAPA, ZNF189, ZNF410, ZNF888

Column: jciinsight-7-152886-s077.pdf-44-SMG1
Caption: Supplemental data
Genes (33): CACTIN, CD2, CLCN1, CSTF1, DAZAP1, FLYWCH2, G6PD, GABRG2, GPR84, H2AC19, IPO8, ITGA10, KCNMA1, KDM6A, LMNTD2, LUC7L, LYRM9, MRPL46, MRPS9, PHC1, PKP4, PPP1R3G, PRX, PTMA, RHEB, S100A10, SULT2A1, TRA2B, UBTD1, VAPA, ZNF189, ZNF410, ZNF888

Column: jciinsight-7-152886-s077.pdf-45-ENSG00000188725; jciinsight-7-152886-s077.pdf-45-SMIM15
Caption: Supplemental data
Genes (28): AGAP9, ART3, BPHL, CCDC138, CD83, CRIP1, CSNK2A2, DCP1B, FES, FLVCR1, FRAT1, GABPA, GCFC2, HLA-DOA, HSPA6, LIX1L, MYL5, NKAP, NPIPB5, PCED1A, PCMTD1, RNF40, SANBR, SAP18, SMARCAD1, SSRP1, STPG1, USP42

Column: jciinsight-7-152886-s077.pdf-46-ENSG00000013810; jciinsight-7-152886-s077.pdf-46-TACC3
Caption: Supplemental data
Genes (32): CENATAC, CHCHD7, DNAJC5, EIF4G3, FZD8, HDAC7, HMGA2, LYPLA1, MGST3, MTURN, MTX1, NR1H2, OR14J1, PEX19, PKN1, PRXL2C, PSD4, PTPA, RAD51B, RHOT2, RNF220, RTL10, SETDB1, SPI1, SUOX, SYNGR1, TCAF1, TCTA, TENT2, TMCO6, ZFAND4, ZNF577

Column: jciinsight-7-152886-s077.pdf-47-ENSG00000091490
Caption: Supplemental data
Genes (25): AUP1, CHMP4B, CNOT3, DNHD1, EFHC1, FKBP10, FLVCR2, FYCO1, HHIPL1, IYD, KLC4, MAPK9, MCOLN3, NEK9, NRROS, PPP1R8, RARA, RASGRP2, SECISBP2L, SLC12A7, SLC41A1, WRN, ZC3H14, ZNF556, ZYX

Column: jciinsight-7-152886-s077.pdf-47-SEL1L3
Caption: Supplemental data
Genes (26): AUP1, CHMP4B, CNOT3, COG8, DNHD1, EFHC1, FKBP10, FLVCR2, FYCO1, HHIPL1, IYD, KLC4, MAPK9, MCOLN3, NEK9, NRROS, PPP1R8, RARA, RASGRP2, SECISBP2L, SLC12A7, SLC41A1, WRN, ZC3H14, ZNF556, ZYX

Column: jciinsight-7-152886-s077.pdf-48-ENSG00000010803
Caption: Supplemental data
Genes (28): ADRB3, B3GALNT2, CD58, CENPB, GALNT10, HAMP, HESX1, HSPA1A, IL1R1, INPP5F, INTS7, KCTD20, LBR, LMX1B, MED6, MIS12, NRG4, PPP2R2D, RALGPS1, RNASEH2A, TAF1D, TRAF7, UFL1, VPS33A, ZBED6, ZFYVE16, ZNF300, ZNF674

Column: jciinsight-7-152886-s077.pdf-48-SCMH1
Caption: Supplemental data
Genes (29): ADRB3, B3GALNT2, CD58, CENPB, GALNT10, HAMP, HESX1, HSPA1A, IL1R1, INPP5F, INTS7, KCTD20, LBR, LMX1B, MED6, MIS12, NRG4, PPP2R2D, PRRC2B, RALGPS1, RNASEH2A, TAF1D, TRAF7, UFL1, VPS33A, ZBED6, ZFYVE16, ZNF300, ZNF674

Column: jciinsight-7-152886-s077.pdf-49-ENSG00000258232; jciinsight-7-152886-s077.pdf-49-AC125611_3
Caption: Supplemental data
Genes (33): AVL9, BRCA2, CEPT1, CORO1B, CRAMP1, CREB3, DGKZ, DLST, DNAAF6, EMSY, ERGIC3, GPATCH2L, METRNL, MYO1B, NADK, NDRG1, ODR4, OS9, OSBP2, PIP4K2A, POLR3GL, PTS, SCAPER, SCYL1, SMC5, SSH2, TCF25, TIMM23B, TXNDC15, XYLB, ZCCHC12, ZCCHC3, ZNF155

Column: jciinsight-7-152886-s077.pdf-50-ENSG00000263753; jciinsight-7-152886-s077.pdf-50-LINC00667
Caption: Supplemental data
Genes (28): C3orf38, CD28, CDKL1, DGKQ, DNAJC3, DUSP4, FOXP4, HYOU1, PARN, PAXX, PDCD5, PRPF8, RGMA, SEC61A2, SMPDL3B, SPDYE2, TAGLN2, TAMM41, TJP2, TMEM129, TUBG2, UBE2K, VIM, VPS13A, WBP1L, YIF1B, ZFAND2A, ZNF595

Column: jciinsight-7-152886-s077.pdf-51-ENSG00000205084; jciinsight-7-152886-s077.pdf-51-TMEM231
Caption: Supplemental data
Genes (33): ACOT1, BEND5, BSDC1, CCDC158, CD244, CDKN3, CYTH4, E2F4, EDEM2, EGLN1, EZH2, GRTP1, KLHDC4, LBHD1, LEPR, LTO1, MYO3B, PGAM5, PMAIP1, PPP2R5E, PRR5, PSKH1, REX1BD, SIAE, SLC24A1, SLC25A3, SLC2A1, SPAG7, TBC1D1, UBE2B, VDAC2, WDR81, ZNF319

Column: jciinsight-7-152886-s077.pdf-52-ENSG00000091536
Caption: Supplemental data
Genes (25): AKAP19, ARMCX6, CLDN15, COA7, DOCK2, F8A3, GLIPR1, IQCN, LIG4, MPV17L, PCDH11Y, PDE11A, PDE1C, POC1B-GALNT4, PRCC, PRKX, PROS1, RHOBTB3, RIMS3, TACO1, TOMM70, TSPAN6, UNC45A, YME1L1, ZNF157

Column: jciinsight-7-152886-s077.pdf-52-MYO15A
Caption: Supplemental data
Genes (27): AKAP19, ARMCX6, CLDN15, COA7, DOCK2, F8A3, GALNT4, GLIPR1, IQCN, LIG4, MPV17L, PCDH11Y, PDE11A, PDE1C, PRCC, PRKX, PROS1, RHOBTB3, RIMS3, TACO1, TAX1BP3, TOMM70, TSPAN6, UNC45A, YME1L1, ZNF157, ZNF695

Column: jciinsight-7-152886-s077.pdf-53-ENSG00000111011
Caption: Supplemental data
Genes (32): APOC1, BROX, CCDC137, CCNL1, CLPTM1L, COASY, COX18, CSRP1, DHX38, EEF2, EP400, ERBIN, FBXO31, GPRIN1, HLA-DQA2, HPS6, INPP4A, ITGAX, KLHDC8B, KRABD3, MTX3, NIPBL, NOP9, RAD51, RDH16, RNPEPL1, SKAP2, SMARCB1, SUN1, TOX, VPS53, YIPF5

Column: jciinsight-7-152886-s077.pdf-53-RSRC2
Caption: Supplemental data
Genes (33): APOC1, BROX, CCDC137, CCNL1, CLPTM1L, COASY, COX18, CSRP1, DHX38, EEF2, EP400, ERBIN, FBXO31, GPRIN1, HLA-DQA2, HPS6, INPP4A, ITGAX, KLHDC8B, KRABD3, MTX3, NIPBL, NOP9, ORAI1, RAD51, RDH16, RNPEPL1, SKAP2, SMARCB1, SUN1, TOX, VPS53, YIPF5

Column: jciinsight-7-152886-s077.pdf-54-ENSG00000158109
Caption: Supplemental data
Genes (32): AGPAT1, ANKRD11, ARHGAP29, ATP2C2, C6orf132, CABIN1, CCDC88A, CEP128, CXorf65, DDX1, E2F6, FKBP4, HECTD2, HSPA13, MAST1, MYSM1, PHRF1, PPAT, PPTC7, PUS3, RBM12, SCRIB, SEPHS2, SLC25A26, SMPD2, SRSF8, SUFU, TMSB15C, TNFRSF10A, U2AF1L4, WHAMM, ZNF638

Column: jciinsight-7-152886-s077.pdf-54-TPRG1L
Caption: Supplemental data
Genes (32): AGPAT1, ANKRD11, ARHGAP29, ATP2C2, C6orf132, CABIN1, CCDC88A, CEP128, CXorf65, DDX1, E2F6, FKBP4, HECTD2, HSPA13, MAST1, MYSM1, PHRF1, PPAT, PPTC7, PUS3, RBM12, SCRIB, SEPHS2, SLC25A26, SMPD2, SRSF8, SUFU, TMSB15B, TNFRSF10A, U2AF1L4, WHAMM, ZNF638

Column: jciinsight-7-152886-s077.pdf-55-ENSG00000262848; jciinsight-7-152886-s077.pdf-55-AC136624_3
Caption: Supplemental data
Genes (28): AP1S3, C1orf52, CD320, DENND1C, FAM76B, FHAD1, FRAT2, GUCD1, HLA-DQB2, HMCES, ITPK1, LDAF1, LRRC41, MLANA, NPHS1, NQO2, ORC4, PIP4K2B, RIPOR2, SHF, TSC22D4, TSPYL1, TSPYL2, UNC50, VAMP7, ZNF185, ZNF611, ZNF618
